Paper: PMC3750754
Gene lists read by software from the paper's tables and supplementary files (Rummagene). Names were converted to human gene symbols, whatever the organism studied; row order is not kept.

Column: 1471-2164-14-519-S6.xlsx-Sheet1-GENE
Caption: were annotated using 20,955 genes from the NCBI Reference Sequence Database (RefSeq). In total, 1,**6**  Additional file 6Functional annotations of genetic variations in the reference nonredundant genes. Genomic position, gene description, GO annotation, trait association, existence in ROHs from NGS data and SNP chip data in three breeds, and the number of NS/SS/Is including novel and damaging NS/SS/Is are described for each gene  Click here for file
Genes (609): DHODH, LRWD1, SLAMF1, KANK1, SFI1, KRT78, MKS1, CD40, EI24, NOMO2, NLRP8, TRHR, PGC, TSPYL5, GPR155, PTPRT, TMPRSS4, DIAPH1, SGSM1, MMRN1, EHHADH, IGSF23, TXNRD3, SEMA6D, CFAP74, GGA2, REG3A, ANKIB1, PPFIA1, PNMA8A, FOCAD, ASCC2, TXLNA, MYO1A, CLEC4D, KIF27, DNAJC18, ZNF415, KTN1, ZC3H12C, PUS3, THUMPD2, SETX, BTN3A2, PTCHD3, CD5, CD22, MYLK3, OR8H3, PARG, ZMYM1, CEP68, STYK1, LIPA, S100A16, CNGA3, FARSB, NLRP12, BAZ2A, EXOC2, SBF2, ATP4B, ADGRA3, PIP5K1B, ACTL9, PTPRH, INPP5J, SIPA1L1, OR6S1, RAD51B, AKAP13, PRIMPOL, CARS1, PARP4, KRT32, SHROOM3, AGRN, USP48, COG7, CTSS, SCN5A, ARHGEF15, OR52E8, PAG1, RPGRIP1, LRGUK, SON, GZMA, ATF6B, OR2G2, KIF2B, RNF25, E2F8, GPSM2, SPATA22, EXPH5, PIGO, UQCC1, ASNSD1, SLC1A1, LMBRD2, COL21A1, ELMO2, GPR183, MPHOSPH9, SGSH, COL15A1, LIX1, GARIN3, TBCK, IL12RB1, LRRIQ1, TRIM43B, PAPPA2, ZNF256, DOP1A, TMA16, BCL2L1, KCNQ5, DCLK3, CEP162, UBAP2, SYNJ2, NUMA1, CDKL1, USP5, TRPM1, CTNND1, CCRL2, ASXL1, OR6C68, MYO15A, TMC4, PER3, POLR1A, LRRC18, OR51D1, CDH12, FKBP14, ZNF679, EID1, ERH, CA1, SLC25A46, TAAR9, EIF3E, PRPF3, PEX2, CAGE1, LSAMP, DIDO1, ATP2B1, IFT54, REP15, TGFBRAP1, CNTNAP2, RPL14, PGLYRP4, DZIP3, OR5D13, OVGP1, SYNE1, TCTN1, LILRB3, TIMCC, ALS2CL, MED13, OSBP2, ENTPD4, DYSF, MOGAT1, PUM3, ARHGAP32, BDP1, LYST, NDUFAF1, CDK5RAP2, CES4A, KIAA0319, IL3, ETFBKMT, KIF11, CLDN24, TACR2, SLFN14, IER5, HAVCR2, EFCAB5, DLGAP2, DNAH9, TFEC, OR2AT4, ACE, BAG4, CATSPERB, TRIML1, CD6, NLRP9, OR8B8, ASCC3, ELOA, FNBP1, PKD2L1, PROZ, TNIK, BPIFB4, TGM3, MIGA1, RTF1, L3MBTL3, ZNF214, HHIPL2, QSER1, ANKRD12, OR52B2, KATNIP, POLL, KCNE2, TSHB, NBAS, MTR, ZSCAN4, IPCEF1, DISP2, CMYA5, HAL, SLC12A1, FREM2, TRIM17, CDSN, IL31RA, ACRBP, APLF, FBXW7, PRR14L, PER1, RPAP3, SULT1A1, DMBT1, MUC20, SDR42E1, WBP11, C8B, CLDN25, OR11H4, RBBP9, SLC5A4, MIS18BP1, IKZF3, FABP9, CKAP2, LAMA3, THBS1, SPAG16, FRYL, ITCH, HSPD1, TYROBP, EXOSC1, IRAG1, RECK, TAAR8, SLC12A6, ELL2, POM121L2, TRIO, TP53, ZNF772, DDX52, PRRC2A, GAPVD1, GRIN3A, MOCOS, FCRL3, SEC31B, RPGRIP1L, CD96, NWD1, IL6ST, SLC46A3, NLRP3, PTPRM, ZMAT2, SLC34A2, PMVK, EIF1, ITGB6, TEX14, IGSF10, UBQLN3, ZNF174, GAA, PLA2G2E, IFT81, PYGO1, ARAP2, SCN7A, RAD51AP1, CCT8, F5, GRM4, CD99, IRAG2, ZNF829, NAT9, ZNF280A, CPNE5, H2BC1, CHRM5, GPR160, SEMA4D, LRTOMT, TNFRSF9, CORIN, CRTC3, EIF2D, LRRC49, PDPK1, RLF, PKHD1, TTLL9, NCF2, KRT71, CENPE, GSTA5, KRTAP11-1, ZC3HAV1, LRRC31, MKI67, UBA1, CSNK1G1, VCAN, APOB, ZAN, SLC24A2, SAP18, CDC5L, CRYBG2, RFTN1, CYP4V2, FSD2, PPP1R9A, FBXO16, ERICH6, PIRT, SOAT2, OCA2, CMTR2, ART5, MRM1, DOCK5, AFM, OR5AC2, FAM170A, RBM44, TSPO2, TUT7, OAS2, NMNAT2, ITSN1, KIAA0408, EPX, DCLRE1C, ZNF606, ARHGAP21, ASPM, MLYCD, SLC17A3, DNAJB7, DNAH5, ZCCHC4, CUBN, MFSD6, IL17C, DSC2, ZNF169, CGREF1, KIF19, STON2, GPRC5B, MMS19, SORCS1, EIF3A, SAG, RPAP2, CLMN, STAG3, TMEM71, SLC5A10, CRY2, ANKRD26, ADAMTSL4, CD14, EXT2, IL4R, NPR1, ITGB4, CLCA1, CERS3, OR52I2, SLC9A9, IL36RN, APOF, TMEM94, PRKDC, SEMA3C, PTPN14, BRD8, CEACAM6, RBM48, SLC29A1, ZSCAN21, ANAPC5, SLC22A2, MS4A18, PTH2R, CDK5RAP1, CECR2, TNFRSF10A, ESYT1, LRRCC1, DENND4B, SRSF12, TTF2, LRRIQ4, SYNM, APOL3, ZNF813, RNASE7, TRANK1, MRPS5, SIK3, ADH1C, CACNG8, USP45, SLC30A4, UGGT1, PDZD2, EBPL, STAB2, PHC2, BNC1, SRFBP1, IGSF22, KIF24, MDC1, TM2D1, ZNF329, RNF121, ADGB, KIAA0586, GPANK1, ANKRD44, MBOAT1, ZNF614, MTHFD1L, ERAP1, STRA8, MRPL44, CHRNA5, C2CD3, RTP3, SUOX, RNF180, FAM171B, DDX24, VN1R2, TNFAIP2, CCDC191, NCOA3, GAS7, NRAP, PRAMEF12, KRT23, BHLHE40, MED27, POLR1G, ANKS4B, TEP1, OR10AG1, OR14J1, ADGRF1, ANKRD34C, USP25, TULP1, VPS13B, CHD7, DNMT3L, GARIN4, MIA3, ABCA13, GOLGA7B, ANK2, SPPL2C, SAMD15, PRPF8, SLC35F3, WDR3, ZBTB39, SULT1C3, SNX25, C1S, ZNF407, MAX, PNPO, RIOK1, IL33, HEXA, FADS2, FGF10, ATAD5, MS4A8, EGF, AK7, ZNF480, NEK3, INTS2, SV2B, ALDH9A1, RSBN1L, FRMPD2, MYO9A, PCSK5, COL22A1, COL7A1, PI3, WDFY4, RPUSD3, TBXA2R, MACF1, USP4, INSYN2B, RABGGTB, SORCS3, NIPAL1, APOBR, DNMT3B, DENND1C, UGGT2, TACC2, SP4, GPX5, PDCD2L, OR1B1, IL20RA, FSIP2, RFC5, PLCB2, NPC1, FUT2, TC2N, NOL8, GTSF1L, FAM124B, HGSNAT, ROR1, MTPAP, CAMTA2, EPB41L2, AKAP12, TRIT1, DDX21, SMG7, DHX37, DIS3L, FAT4, TACR1, DDX60, CDH23, ADGRF5, IFNLR1, SLC2A8, STK36, RAB11FIP5, C5, LGALS9, ABCC4, PTCD2, CXCL13, SWT1, PLEKHG2, EPC2, GOLM1, ZNF432, EML5, RNASE11, OR1J1, CEP112, OR2L13, NCAM2, CRNN, ADGRV1, ABCF1, MUC16, PSD3, CELSR2, EFHB, PTPRJ, ZNF786, SETD5, DYNC1I1, SPAG17, DCLK2, UPK3BL1, SLTM, MAGI1, WDR19, CELA3B, ERCC6
